Paper: PMC11265472
Source: Rummagene, which extracts columns of genes from supplementary tables. Genes are given as human symbols even where the study used another organism, and not in the table's order.

Column: 12935_2024_3432_MOESM1_ESM.pdf-0-Gene_name
Genes (7): SLC2A1, SLC2A3, LDHA, PDK1, ALDH5A1, ACTB, GAPDH
